Source: Rummagene, which extracts columns of genes from supplementary tables. Genes are given as human symbols even where the study used another organism, and not in the table's order.

Genes (5): GAPDH, IL10, IL6, NLRP12, RUNX2
Column: mmc1.docx-1-Primer

Paper: PMC12905752
